Paper: PMC11094133 (part 2 of 2)
Source: Rummagene, which extracts columns of genes from supplementary tables. Genes are given as human symbols even where the study used another organism, and not in the table's order.

Column: 41418_2024_1285_MOESM2_ESM.xlsx-downregulated_m6A_peaks-Unnamed_7
Genes (2345): ZNF652, C9orf153, ELOVL7, NOL10, TRAK2, PTPRK, MR1, PRDM11, ZNF827, FUCA2, OPA3, CAB39, TBC1D20, COL16A1, CSKMT, RASSF5, KLHL30, ZNF774, PLCB3, UBXN11, FUNDC2, LRRC27, EPB41L4A, GREB1, PLCG2, AP3S2, SVIL, CHML, HYKK, OVOL1, CHST6, ZNF766, CALCOCO1, PHLDB3, GPR179, PLSCR1, ENAH, TACR1, EXOC2, TSHZ2, CARHSP1, KY, MTSS1, ZNF641, OR51I2, PUS7L, MYO18B, CLEC2D, DNASE1L2, TRIM34, ZNF154, ACACA, NCKAP5, CCDC66, KCNQ5, JPH3, HNRNPLL, NAIP, PPFIA3, GCNT1, SERPINI1, SPART, SRGAP2, P3H1, NUF2, SPTLC3, LIN7C, PCDHA6, ZNF616, UNC5CL, ARHGEF39, RNH1, PDS5B, UGGT1, KMT2C, ZNF7, FOXL2, VAMP4, GPATCH3, YWHAZ, RAPGEF1, RNF216, RAB11FIP2, SNX25, ZNF789, RANBP6, SPA17, SLC26A6, SPOCK2, NIPAL3, PIGX, EHMT2, HSD11B1L, GLDN, NKG7, LGALS7B, RSPH6A, ARHGEF7, S100A16, ZNF248, SWAP70, CHID1, MTRES1, APOE, RAET1E, CPLANE1, KIAA1217, ISY1, CASS4, ERMARD, CCR1, CHRNG, SLC25A29, ALDH5A1, HNRNPCL3, ANKRD11, PJA2, AHCYL2, MYT1L, ENAM, STK38, PCDH12, BORCS6, WFIKKN1, TRAPPC11, PTPN2, ATE1, SAP25, MBNL2, FOXK1, EVC, AGAP4, NEU3, OSGEP, ARMH3, ARPC5L, GAL3ST2, RUNDC1, PRKCZ, ASPSCR1, ATOSA, EPS8, ADAM9, PLEKHB2, GPR157, MYH15, C8G, UBE2J2, PALM3, MED1, PMEL, PGBD2, ADAMTS7, PDE10A, ZCRB1, ANXA2, SMARCA2, SNX29, SLC44A1, MBP, MINDY4, RIF1, HELZ2, TMEM240, HES2, PHLPP2, PBX3, ZNF417, CD81, PRSS23, TIGAR, ZNF546, ITGAD, UBE2A, PXMP4, KHDRBS3, CYP2A6, CA5B, ST7, SAR1B, PCP2, PCDHA5, MRAS, TXNRD2, NDRG3, NUDT16L1, KANSL1L, NOL4L, JUN, TTLL11, ZBED4, DNM3, NSD2, MYADM, GLS2, SLC25A24, CHIC1, STS, SKOR1, TLE3, LARP1, PAIP1, SMARCC2, SNRPE, FBXL12, ALDH6A1, RBBP8NL, HAS1, GNPDA2, UPRT, GGN, NR2F1, ACBD5, GK5, AFAP1L2, ATAD2B, TAB2, AK9, TGFA, RBBP4, SYT5, FKBP7, RGS9BP, CALD1, KSR2, PES1, PIK3C3, ZNF333, SHF, SMAD2, SLC9A2, TMEM59, SOBP, SYNGR1, AKAP1, KIF3A, NFKB1, DDX6, FAM114A2, HEXIM2, WDPCP, NBPF10, PGM2L1, CHST11, CIRSR, TMEM242, DPM2, QRICH1, WASHC2C, TBC1D16, RAVER2, ABCD4, MPP3, WASHC2A, PDPN, COLGALT2, ZNF175, ITSN1, NOXO1, USP27X, ANKRD50, COL18A1, CROCC, BAIAP2, CRYBB3, GOLGA8B, CCT6B, ZC3H4, PSME3IP1, CREG1, SPECC1, RIMBP3C, NQO1, ALG1L2, RNPC3, LRCH1, ADISSP, SRRM5, SYT7, PSMC2, NAF1, STK25, OXT, LTBP3, PRRT2, PIP4K2B, AP4B1, SF1, SLC6A7, PPM1D, FSIP2, ZBTB8A, NINL, TTC3, CFAP418, SAMD10, NUP62, SERPIND1, TP63, RORA, IGFN1, INPP5F, CTRB1, ZNF251, RUFY2, ENKD1, SEMA4G, OSBPL3, MSL1, SLIRP, THY1, BDKRB2, PNPLA7, SP140L, VWA5A, SMPDL3B, PPP1R18, FBXL17, TMEM132B, MARK1, ZSCAN31, NAV3, TAS1R3, ERCC6L2, NPY4R, SMAD3, CTNND1, PAG1, ADAMTS6, TMEM219, CAMK1G, RHBDD1, MRPL30, SPANXA1, INCA1, CLEC16A, PDAP1, ZNF44, SLC4A9, EHMT1, BAAT, EME2, MRPL57, COTL1, GIPR, TPP2, MANSC1, OR2A4, GTF3C2, PPFIBP1, KBTBD2, ASB16, STAG1, ZNF660, FBLN1, SNX16, CCDC82, RPA4, RBM12B, DOK3, AGPAT4, EPHA4, HERC6, TCF7L2, TRRAP, MON2, CEP162, HLA-G, DUSP16, RAB8B, RAD9B, ABCC5, SLC22A23, UTP25, AKAP13, PCDHGA8, C9orf152, TBK1, CFAP57, RPIA, NAPB, ETV3, DRD4, DNAJC6, RBM45, RYBP, DMD, MTUS1, UNC5B, GNG11, ARHGAP45, SHROOM3, ACVR1C, CDH5, TUBGCP6, STK11IP, CCDC30, APAF1, KLHL28, VPS53, FAIM, WRAP73, NSL1, WDR45, GPR75, PEAK1, FBN2, RUSC2, TMEM144, SYT15, SLC1A3, GABRQ, SPON1, BABAM1, MERTK, CCDC13, PPP2R5D, VPS37A, NSRP1, TOB1, TWIST1, PKD1L1, ZNF117, QRSL1, TRPC4, MYO1B, MACF1, MIER3, GOLGA6L6, ECE1, NBAS, PARP14, YAF2, STIM2, PSG3, MAML3, INPP5E, ASGR1, PABIR2, CCM2L, SMPD3, BAG1, STAT4, METTL18, PIGK, ZNF618, C21orf91, METTL21A, KCTD10, VGF, HPX, GPR132, MTRFR, PRMT2, ABRAXAS1, PDK2, MRPS24, SP100, PDLIM1, FKBP8, RAD51, SNRPD3, NEO1, SMARCA4, EPB41L1, NAV2, ASB6, PLIN2, GAL3ST4, PLXDC2, CDH26, KCMF1, PIK3C2B, CDC42BPG, CIAO2A, TMEM38B, ADAR, CAMSAP3, PDZD7, RUMY1, FOXD4L3, RECQL5, TBC1D3F, FADS1, HNRNPR, MTBP, CCDC77, ACOT8, UQCR11, CCSER2, CYP4V2, HP1BP3, BCAR1, ADORA2A, REV1, PTGES, BMP8A, SKP1, METRN, GYS1, ZNF609, LCLAT1, SERPINH1, YY2, TFE3, ADCK5, CSNK1G3, NADK, POR, CYP27A1, CCDC9, GCM2, LRRC46, CHST14, C6orf163, C14orf119, PIGZ, ZNF385C, GALNT18, RAD54B, SSB, ZC3H14, EEF2K, TNNI1, CCDC90B, ZNF286A, ISM1, PHF20L1, NEURL4, NR4A3, AOX1, ALG6, PLEKHA3, PLEKHF1, CFAP36, PCDHB4, THBS1, TM4SF19, MATN2, GRIN2C, ZNF589, FLRT3, GEMIN5, ZBTB42, FES, ABCA13, KCNAB2, THSD4, PHACTR2, MRPL50, RASGRP3, RASA4B, EIF3CL, GLG1, KCND1, ERO1A, DYNLT1, CCDC71L, CCDC148, GOLGA8H, DGLUCY, RMDN1, PRDM2, SEMA6C, MFSD2B, DAGLB, RP2, SLC12A2, C16orf89, GRAMD4, TBC1D3B, TUBGCP3, TLR10, MXRA7, TOP1MT, NDUFA10, ZNG1A, LRRC14, ANKDD1A, CREM, RNF185, FAM162A, PHF20, AFDN, PDE4DIP, CD33, KRCC1, DPY19L3, RPA3, TRPV2, SLC1A1, PPIL3, FHAD1, ENTPD2, FAM161B, GCNT2, PEX5, ZFYVE27, SH2D5, TRH, ARFGEF1, DTX4, TRIM69, GHRL, PHRF1, CLN5, ZNF592, CCL20, SAXO5, TMEM121, ARFGEF2, NKAPD1, COL4A6, CRBN, VPS33A, KCNS1, PSMB2, TUBA4A, TONSL, RSPRY1, MED15, CYBRD1, KLF7, ARL17A, EMILIN3, MGAT3, APOOL, HBQ1, NR2C2, CCDC144A, BMP2, USP25, SC5D, RASA4, C1S, AFAP1, CPM, EML5, ENDOV, ANKHD1, RUSC1, CUL7, ZNF264, ABCC2, PHF1, MX1, CUL2, SH3PXD2A, GJA4, UBXN7, COL6A1, PKD1L3, CREBRF, POU6F1, DNMT3A, IFFO1, STK17A, FAM32A, ACTR3B, TRPM7, XKR3, ZNF19, PRKCG, TM9SF3, SLC39A5, SLC25A15, L3MBTL3, LHX4, VMA21, BEAN1, COL17A1, IKBKB, MYZAP, SLC25A21, PRR16, ZSWIM1, FXYD3, RIBC1, OBSCN, RPF2, PAX6, PCCA, FANCI, DENND5B, COA1, CKMT1A, FAM194C, ABCB6, RC3H2, PLEKHA4, RHBDF1, TNRC6C, PSPN, MICAL1, CLIP2, SPEF1, VPS8, PRR36, KSR1, CCDC69, SUPT7L, KIAA1614, TPCN1, CALML4, MAP2K5, BLZF1, KRT7, ZFTA, AMMECR1, DAB2, DEPTOR, PLA2G6, CYB561D1, DCLRE1C, ADRA2C, ZNF805, EFCAB7, RPN2, DHDDS, CLEC3B, FBXW8, CAMKK1, TULP1, NIP7, PELI1, CNN3, VN1R5, GUCA1B, USP46, MTHFD2L, OR1K1, CDKN2AIP, EEIG2, C6orf89, APC2, MAP1LC3B, RELL1, CDIN1, AKAP17A, TMEM255A, CTBP1, MAP2, DMRTA1, ZNF620, NSMCE1, SUN2, AGFG2, SUCLA2, COL26A1, PRKG2, WIPI2, REPS2, MICALL1, UNK, CCDC136, TMEM91, PPP2R3B, CRIPT, KAT2B, LRTOMT, GSE1, RGPD1, TBCD, C5orf46, ALKAL2, ABI3BP, PRKAB2, REL, ADCY7, IFITM10, SGMS1, ELK4, HSD17B11, MTFR1L, SOCS7, UBIAD1, DYNC1LI1, ZNF883, SLC23A1, RHOQ, CYP20A1, MAML2, CLCN2, GABRE, PLAG1, SYP, C20orf96, RFK, UBQLNL, CTRL, COQ6, FBXO32, SLC37A2, TMEM101, FBXL14, ZDHHC2, FCHO2, USP28, PDGFB, FGFR1OP2, DOT1L, ICA1L, PLA2G15, RASGEF1C, CDC42SE1, D2HGDH, ALS2, RNPEP, ASIC3, VRK3, PSMG4, IDUA, DNAH1, RFX2, DDX60L, HDGFL1, TMED4, CFAP58, SLITRK5, MYO19, IL6R, NEK10, PCDHGA2, ENDOD1, GSPT1, IFT80, ZDHHC8, CCDC191, NAT16, HTR1D, MCTP2, ARHGAP39, PPT1, HSPH1, PMFBP1, ITGBL1, SLC10A7, HMOX2, SLCO4A1, ZNRF1, FILIP1, PREX1, TMC1, DPP9, SPTY2D1, ZMYND19, GRIK5, NSD1, LRRC20, SLC35E4, IKZF2, NCOA2, NHLRC3, PTBP2, CREB3L2, OSBP2, RNF144B, DOCK4, YLPM1, TBCK, URI1, THRB, BCO2, TCEAL9, ATP2A1, PLEC, NTN3, PAQR6, DCAF4L1, METTL2A, USP48, GNAI2, EPS8L1, RRM1, E2F1, PCDHGC4, BARHL1, PIK3R4, TRIM4, NR3C1, FRMD4A, UNKL, ST13, STX10, OXR1, RPSA, ZNF704, MYRF, PIKFYVE, LRRC37A3, ACAD10, USP38, SFXN2, SEPTIN6, CCDC89, FBXO46, GATA6, IL24, SEL1L3, USP37, SYNRG, BRPF3, PLPP5, PHLPP1, BCLAF3, WDR5B, SETBP1, SGPP1, MTDH, RCOR3, ZFC3H1, DHX29, LRRC37A, TLE2, ZCCHC8, CLMN, PGAP1, SRBD1, CD3E, ZNF426, MLEC, ZNF687, TAP2, ATP5PD, PAFAH1B1, HECW1, FHL2, OTUD4, BMI1, SH3TC2, ADAM10, MRPS35, PIAS3, USP6NL, CHCHD6, NUTM2D, DDTL, TMOD2, H2BC18, NEMP2, ACSM4, ARHGEF2, CHCHD2, MUC12, FGF18, BMP1, GALNT5, CAVIN4, CSPG4, USP31, SPAG9, DCAF10, EIF2A, MUC16, TRNP1, CMTR2, ARID4B, PCDHGA6, IL12RB2, NRP1, OLR1, DRC3, TPM3, RAD51B, GJC3, ACAP3, PSEN1, RAB32, ZNFX1, SPATS2, LMTK1, NEMF, BRWD3, PRR5L, CYRIB, TPBG, GOLM2, EZR, S100A6, SCN2A, RGL2, MSX1, CYP2D7, PTPN21, NDUFS7, PDE5A, PFN2, NKIRAS1, PCED1A, TIAM2, TUBA8, LPAR6, BPIFB1, QPCTL, DLL4, RPL7, USP54, CEP83, GTF3C1, LAMTOR3, ESS2, AP5Z1, PITPNA, SKIDA1, BRD3, CNTLN, NFYA, RSPH10B2, DCUN1D5, LRIG1, KRT19, RUNX2, YWHAG, WDR7, LEPROTL1, BTBD7, TAF1L, IKBKE, TACC2, PLD2, KRAS, INPP5A, MYH3, SPTBN4, ADAM23, COL7A1, ITPKB, RIPK1, NBPF8, CHRM5, KCTD4, WSB2, SIM2, LMTK3, ARMC9, ANKRD30B, RAPGEF2, KCNJ1, CGNL1, BCORL1, KLHL4, NBPF11, BKGD, TFAP2E, LRP10, RAPGEF5, GTF2IRD2B, RMND5B, CEP152, RNF43, ZBTB49, DPP8, PPM1F, LZTS2, CASZ1, CDSN, MICAL3, ZNF780A, MYCBP2, ZNF527, PIEZO2, BMP8B, GABARAP, WDR20, KIF7, CDKL3, ANKRD36C, CLIC3, YIPF1, FOXD4L4, IGSF9B, TMEM267, ANK3, SWT1, CAVIN1, CYTH1, ZBTB1, CLIC5, RBMS2, TRIM59, FIRRM, BDH1, RBM47, ACTA1, C17orf107, APLP1, COL20A1, DDX52, LIN7A, ANKZF1, MYADML2, ARHGAP1, USP3, TMEM43, RPGRIP1L, CDC14B, NPAS3, SKIL, PLAC8L1, BMPER, BCL10, VCX, HEATR6, SLC19A3, TBC1D28, GTPBP10, SLC6A13, TUBB3, CYP21A2, QRICH2, KLHL36, NIN, RNF103, ZNHIT6, TSPEAR, E2F6, CEP44, ZNF638, IQCJ-SCHIP1, ZBTB34, NME6, ZNF444, WDR87, CTSB, CERS5, KIT, POLM, SEMA3E, MAPK8IP1, IPPK, MAD1L1, TEDDM1, PCDHGA5, CSNK2A1, PCDHGA11, ZNF101, MAP4, PDZK1, CENPU, SMG7, SEMA3F, DNM1, KIRREL3, SULT1A2, CHADL, CREBBP, PCDHA7, EXOC1, TENM3, ZNF584, SAMD4B, ABCB9, SLC28A3, ANKAR, ALPK3, PEG10, ACBD3, P4HA1, NUAK1, RNF187, TTN, ZNF700, SPANXC, RTTN, HNRNPM, KLHL29, SCIN, PRIMPOL, MRPL52, NBPF14, RLF, MAPK7, ZNF132, OCLN, N4BP2L2, CALHM1, OS9, ARL6IP6, HRK, PHYH, FOXP3, MAVS, CUL4B, MCTS1, NXPH3, SMAD5, CCDC88C, TSPAN3, BLTP1, ANKRD18B, TLN2, LMO7, UBN2, HNRNPH2, ANKRD12, SUPT6H, FSCN2, EPB41, C19orf47, KANK1, DERL2, PIGF, ATP11C, ARFIP2, FRAT1, FNTA, TEX14, RETREG3, SOD2, IGF2R, DHFR2, MAPT, GFPT2, PCDH10, CFAP263, PKN3, MLH3, ABCA7, DTX3L, NUTM2G, AKNAD1, ANKRD1, CNGB3, HCAR3, BCOR, PLXND1, TRPM4, SMAD4, STRBP, GOLGA7, MFSD8, PARP8, CEMP1, PTPRM, GOLGA8N, PROS1, LEMD2, IRS2, SIDT2, FBRSL1, LSM8, JOSD1, CHMP6, FGFR1, KATNAL1, WNT6, KCNE4, PCDH15, GOLGA8Q, C12orf57, MCPH1, DPH7, SPINDOC, PPIP5K2, XIAP, CUL9, BHLHA9, TMEM80, KRR1, LRCH3, MMP24, EGFL7, ADGRG1, RAB43, CGGBP1, KIAA1328, MLF2, IFI27L2, CENPC, MEX3A, PDCD7, UHMK1, GPX8, GNB4, SYNE3, CDHR2, KLHL35, DIDO1, IQGAP2, SHC4, LOX, SMARCAD1, AACS, PALMD, LOXL3, RARA, LYG2, TCP11L2, LAMB3, ZNF316, PIANP, SBNO2, KIF13A, CPT1A, HOXB3, CYP19A1, STK31, XIRP2, SPANXN5, ZNF814, TBX1, FGFBP3, NFE2L2, EEF1AKMT1, FCGR1A, TAS2R46, DYNC1I2, EPN2, SIGIRR, GRIA3, SLCO3A1, LOC728392, H1-1, TBC1D12, IGDCC4, TTC6, RAB3IP, TBR1, SFMBT2, ZNF445, FOXK2, PTDSS1, TEX12, DCXR, SLC9A4, ST14, PHF14, DHCR24, OPHN1, CHI3L2, LRP1, VIPR1, MCRIP1, GALNT15, UTP20, MAGT1, CRACD, GMPS, TTC14, SERAC1, PPP1R3G, ARHGEF26, NDST1, BMF, CHRNA10, PARD6G, GREM2, PPP1R12B, XKR6, PAX8, ITGB4, GARIN5B, RASSF10, KIF21A, ADH5, HECTD2, FAM47A, TFEB, PCDHGB3, SLC4A7, PKD2, WDR26, ZC3H12C, ERRFI1, AMY2B, NNT, CYLD, LASP1, COL11A2, CDC37L1, GNAL, SGO2, RCSD1, REC8, NLRC4, DDN, ACRBP, CDKAL1, CD101, BICRA, SH3GL3, CXCL14, MAN1B1, ARHGAP29, MAF, KIAA0319, FDX1, GDAP2, EMSY, PLA2G4C, ZNF398, SSR3, CCNB2, CTSK, ZNF671, STN1, ORAI2, RNF168, NAGS, YY1, H2AC19, ZNF787, RAD23B, TMC6, NCOA7, TPRN, NUP50, DCAF12L2, UBTF, MS4A4A, NXN, AGPS, ANKRD54, KLB, RALGPS1, EIF6, HCAR1, SPNS1, TNS2, TNK2, USP35, EIF4G3, ZBED1, CC2D1A, AP1AR, IAH1, IRF2BP2, DISP1, SLC36A4, N4BP2, LRRC37B, POLR2J3, TMCC2, HS1BP3, TFPI2, BTRC, ZNF560, CYSTM1, RHOC, OPN5, CLSTN3, CEBPZOS, SLC35D3, DTWD2, ATP2C2, FBXO4, KIF11, G2E3, ROGDI, ZNF785, GLP2R, LYG1, WDR81, CEP350, FAM114A1, EPG5, DDX51, ENOSF1, HEXIM1, AHCTF1, PLGRKT, IRAK1BP1, TMPRSS9, FAM13B, ARL6IP5, FIBCD1, FAM222A, PPIP5K1, WDR55, LARP1B, STK32C, CDC25B, GRAMD1B, ELMO2, ATP6V0A2, CAPRIN2, LHPP, SALL4, DYNLT2B, PMP22, SCAI, VHL, CHP1, RAD18, ANXA2R, TMEM254, PRXL2A, TMBIM4, ZC3H7B, CENPP, TRIM74, ZMYM6, PA2G4, IGFL4, LIMCH1, TMEM106A, CCDC177, GTF2IRD1, LCMT2, SPANXB1, AOC2, TPD52L2, MFAP3L, VANGL1, HDAC1, MAPK12, SP140, CELSR3, NPHP3, ZNF324, GORASP2, HR, DBF4, PRR3, C2, STAG2, STXBP4, TLR5, DNAAF2, CHD6, OSER1, RASA1, ARMH4, KIAA0930, IL1RAPL1, DTWD1, SUN3, RAPGEF3, PCNT, PPIC, GTF2H2, PEX39, LYL1, ENO1, PCDHGA9, TMEM135, BHMT, SERGEF, HECTD4, SLC25A16, ZNF284, KIF5C, RIMBP3, ALDH3B1, TMEM178B, ST6GALNAC6, PARG, PYROXD1, DDIAS, ANKLE2, ASPNAT, ZNF549, BORCS8-MEF2B, AGMAT, TSNARE1, RASGRP1, MDM4, DNAAF3, POLI, MATCAP2, PCDHB14, CARNS1, PLD4, TMEM259, HOMER3, BCKDHB, CHURC1, FAM120B, CYP2E1, CNNM3, XPO7, R3HCC1L, SYNGAP1, ZNF746, STAC3, FAM227B, IFITM5, TNFRSF8, CNOT4, GRB10, TTC39A, PI15, GTF2IRD2, FAM120C, ZNF233, FAM229B, TBX19, NFIA, GTF2H5, CD2BP2, TAF15, CFLAR, PHF3, ME3, PRKAR2A, PCDHGA3, MAN1A1, CFAP157, ABCC3, SIRPA, SBNO1, WDR19, ANKRD34A, IQCN, BNIP3, INTS6, CCDC7, PADI2, TUT7, FAHD1, PAPSS2, NLRC3, DDX39A, TCF12, CEACAM19, SH3BP5, CFAP44, TAS2R3, TRAM2, APLN, AK4, ACSM3, FOXN2, UBR2, GABPB2, RFX7, PLCD4, NFAT5, ZNF107, BBOF1, PSD, ATXN7, PCDHGA7, ICAM5, CMYA5, DYNLRB1, RRBP1, ARHGAP26, KRT15, CTBP2, AFAP1L1, DBN1, RSRC1, NTF3, ATP2C1, FAM20C, MRGPRX3, PITPNM3, VOPP1, INTS6L, HDGFL2, IVD, REP15, CEP97, TPM1, WNK4, DNAJC8, TRIM47, UBE4A, HNRNPUL1, DDX54, PMPCB, DUSP8, LRFN3, EEA1, SYNE1, VSNL1, FXYD7, MYH2, COQ5, PAIP2B, ANO10, OCA2, RGS17, ARHGEF17, GOLGA6L10, ADAM19, STX3, PLCB1, SLC27A1, DEF8, KLHL24, ZNF580, SMAP2, BCAP29, SCARA3, ISG20L2, RBBP8, ARHGAP44, NMNAT2, CEMIP, MAP3K13, TPK1, MYH9, ZIC5, CC2D2A, TCEANC2, H2AC14, SAP30L, DENND4B, DECR2, HSPA4L, PSPH, TTC21A, CCDC62, SERF2, ATP6V1G2, MAST4, ATAT1, MRPL48, TBC1D3C, CYB5R3, CLEC12A, RNF213, KCNA7, OSBPL9, SLC8A1, ZNF337, FAM219B, SETDB1, SHOC1, TMEM156, CPA3, RBM26, ELF3, RC3H1, TM4SF1, POLD4, KCNMB2, TBC1D3H, CD58, PLB1, OGG1, WDR47, SHTN1, FAM53B, ADPRHL1, WWTR1, LRRC4, INO80, DMRT1, ZNF491, RERE, DAPK3, DENND2A, HENMT1, DHRS12, OPTC, FBXO43, NEK6, NID2, CNTN5, BRCC3, DDI2, CEP135, PCDHA10, RYR3, PMF1, ZNF680, LPCAT1, ZRANB3, METRNL, ZNF12, TMC2, SLC25A25, TENM4, SYNPO2, CLDN6, SEC63, CALY, SCNM1, DBT, SPDYE2, MYO6, VCP, HAS3, CSF1R, LETM1, MSANTD1, CAPN5, SLC7A7, MAP4K3, CCDC150, JHY, CSNK1G1, L1CAM, GET1, SYTL2, PTK2B, AZI2, USP24, ATP5F1A, DEPDC5, PARD3B, AFG2B, MARVELD1, SCN8A, KPNA4, MAP1B, NME9, TESPA1, GALNT7, AKAP9, SLC38A1, MORN3, ALDH1A3, LYPD1, BHLHA15, CDK19, FCHSD1, YPEL4, ZNF136, FAM20A, ZNF585A, RFX5, PLXDC1, CETN2, INTS12, STMND1, TTLL13, MYLK2, PCDHB12, EFCAB11, GAS1, PLEKHM3, ZSCAN2, IMMP1L, UBR5, DNPEP, MC1R, MAP7D2, RHEBL1, B4GALT1, NUTM2F, SLC25A14, IQCK, AFF1, NFE2L3, WIZ, TMEM67, CXXC5, TSPAN14, FIG4, DENND2C, C1orf198, EPHB2, NPIPB7, PZP, TDRD3, PRDM10, DET1, ARC, DPP7, STRN3, JAM3, CYFIP2, PLEKHH1, BICDL1, DNHD1, MAGEB6, CDK17, CFD, DMAC2, PDSS2, HEPHL1, ZMAT3, SPEM1, DDX31, MAP3K7CL, PFKP, VPS13C, DHH, SCFD2, KIF22, CYTH4, DNAL1, ZNF180, CILK1, FGF22, CYP27C1, PWWP2A, RBPMS, C4B, TMEM222, NUP85, EIF3D, TMTC4, LYRM4, SPRY2, CLIP3, GPR150, COL27A1, DCUN1D4, LRRC2, COMMD7, PCSK7, VCX3B, MYH6, CCDC40, NOD1, FBP2, CCDC28B, BAHCC1, FAM217B, CDRT4, KMT2A, LPP, RNF34, RABL2A, MFNG, TRANK1, ZMYM4, ZNF773, DGKQ, MAP4K5, PEF1, SCN1B, CHSY1, HCRTR1, KLF12, AMZ1, GLIPR1L2, CYP2D6, RFTN2, TRPV1, DOK7, CTDSPL2, STAT1, IQGAP1, PTPRB, MSTN, NIPBL, MLLT6, THOC2, DAGLA, TMED10, DDX10, DHRS9, PUS10, CFAP70, MCM6, STK38L, LRP4, SIPA1, RPRM, PABPN1, UVSSA, PCDHGC5, STEAP2, CCDC183, TTC21B, PTK6, PPARA, GABRA3, RAPSN, SLC22A1, ADAM22, STOX2, ACTR1B, HMGA2, DGKG, SUMO1, EFR3A, RRAGB, FLRT1, PCNX3, MMP25, CBL, ZNF582, LAMA5, GDF1, SPATA31H1, TSLIG3A, ENPP1, ZAN, IFIH1, PTPN4, LIPE, NMB, JADE3, EIF2AK3, SGSM1, COL24A1, C1D, MARCHF5, APBB2, ZSCAN23, FCGBP, TNFSF4, RGS6, DENND3, ABTB2, FBXL20, ACHE, PDXK, GSN, OSGEPL1, CUEDC1, AHCY, MREG, GPNMB, MXRA8, COL4A3, MVP, KCNC4, CPZ, AHI1, BRD8, RNF224, OSBPL2, PIK3R3, MSRB1, TBC1D14, RADX, ESPN, BRSK2, IDS, INTS2, GPER1, USP4, SHPK, SOS1, SDCBP2, EFCAB5, SACK1C, SAFB2, ANO8, RBM43, TPM2, LRRC39, WDR76, SRCIN1, ICE1, OR2A14, DHRS3, FZD4, CCNYL1, ZBTB47, MROH1, GPR35, KIAA1755, TEX29, PSMD8, CACNB2, PCDHA2, ASCC1, AP1M2, PSPC1, NEBL, GDAP1, ZKSCAN3, ZNF425, MYLK, MAMDC2, TPD52L1, PRKCSH, OCIAD1, MED4, BLCAP, EMC3, ZNF487, CTIF, CRAMP1, SEPTIN11, ZNF532, ELL3, TXN, ZNF506, ERP29, ACOT7, PHF12, ADARB1, DCAF8L2, C1QTNF4, PEX2, SFPQ, ABCB10, ADGRL3, CDK2AP1, LSM2, SSH3, SYT17, TUBB1, SEC61A1, ZBTB20, EYA1, MSH5, COMMD9, TAF7L, DGKH, CATSPER1, IQCE, RIGI, GRIP1, HECW2, AGL, COG8, ZYG11A, SLC6A6, SYDE2, ACKR2, RAB41, LAS1L, PRICKLE1, YWHAB, NR2F2, NAA30, MACC1, ZC2HC1A, TSGA10, ANKRD29, ZFHX2, CCDC32, CCAR2, PGD, LARP7, GRHL2, EXOC5, SPINK5, RASGRF2, TMTC2, ATPAF1, SECISBP2L, ARHGEF28, CPT1B, MEGF8, HNRNPF, LIN52, IFT140, ZNG1B, ZNF280D, FAM193B, RB1, DDC, MAPK10, ZFHX4, ASPDH, SLBP, SIGLEC15, TECPR1, ALMS1, GNMT, LANCL2, CTNND2, DEF6, RBM25, SACK1A, CDKN2A, NUP210L, DHX37, KAT6A, RPL6, RABL6, SSR1, MNS1, SPEG, IFI27L1, HLCS, RCC1, RNF39, CAB39L, RTKN, DNAH11, PCDHB13, UBL3, WNT4, EPGN, SNX13, PSORS1C2, GOLGA8R, PATJ, ATXN1, MARCHF9, GIGYF1, MDGA1, KIF17, EID1, SPTLC1, GPR156, ZACN, RAI1, WDR43, DST, FAM81A, FSIP1, ZDHHC14, ZMYM3, SNX11, RNF130, VWCE, PHKB, THEM6, MOSMO, ZKSCAN4, SUOX, NCR3LG1, MGRN1, AHR, TRMT5, MEIG1, CLTB, MCM9, CASP10, ITIH6, CBLB, GTPBP6, PGRMC2, BCL7C, AGAP5, DNAJC12, NLRC5, COL28A1, SPPL3, FBXL18, ZNF443, KIAA1958, ORM1, ESPL1, STARD9, MPL, DDHD2, TEPSIN, DYNC2H1, COL5A3, CRTC1, TNFRSF10D, PRKAR1B, DNAJC13, COBLL1, NOG, NOS1AP, RPRD1A, TET2, ZNF596, NEFL, ATP1B4, TNS1, MILR1, ZMIZ1, SDS, CAMK2N2, ACP7, BOLL, ZFP30, FAM177B, ANAPC16, UNC13B, MPV17, DOCK9, WDR86, SREK1, KCNV2, KIF1C, H4C8, GPANK1, OTULINL, ARX, BRMS1, TTYH1, C1orf21, MGARP, GM2A, ZNF446, USE1, COLEC11, COX19, AAK1, DYNC2I1, NPIPA3, ANKRD36, ZDHHC3, MYH10, TIGD2, UVRAG, DYRK1B, DNAH14, ADSS1, PANK1, LPGAT1, TAX1BP1, TRIR, CD74, TOP1, SMTN, ZMYND11, ZNF16, KIF24, PTPN1, SH3GLB1, SMCHD1, C6orf62, PRPF40B, TRIM29, ZNF552, DENR, SYNE2, GPR107, FREY1, COL11A1, FOXP1, EPHA1, COL13A1, IL17RA, RFPL4AL1, TUBA1A, UCP3, ZNF611, DPYSL2, PKM, METTL2B, TCHP, LDLRAD2, HTR2B, COL9A2, GOLGA8A, ABCB8, EXOSC10, APPL2, NCOR1, PLEKHA5, BTBD9, NFATC2, PISD, RABEP2, RIC1, GBP2, NADK2, PFKM, CASTOR2, GPR143, TM2D1, ITPR2, ARHGAP4, PDE1C, SLC52A3, DZIP1L, TPGS2, ELMO1, ERBB2, SEPTIN7, SNX6, MAPK15, MRC1, FAM186B, CBY3
